Paper: PMC7889611 (part 7 of 7)
Source: Rummagene, which extracts columns of genes from supplementary tables. Genes are given as human symbols even where the study used another organism, and not in the table's order.

Column: 41467_2021_21346_MOESM6_ESM.xlsx-Myoid-Unnamed_0
Caption: further define heterogeneity within the epithelial compartment, the three epithelial superclusters (Fig. 1d, Epithelium-1, -**2**)  Supplementary Data 2
Genes (1887): C1orf105, PEG10, SEMA6A, ALPK2, PROB1, CANX, RPL36, GOT1, PRDX1, PTP4A3, ST6GALNAC5, PSEN2, MTF2, RUFY3, STK33, RTL6, ARPP21, PGF, PICK1, VKORC1, TIMM13, PFN1, COX7A1, DMPK, MT-ND3, BAG1, FRMD3, HMGB3, GPRC5B, CHRNA1, DCAF6, LRRC75A, CKM, MPPED2, PDIA4, RIPOR2, RHOQ, TES, EHBP1L1, PITPNA, CELA3A, TBL1XR1, RTL8C, PPP2R3B, TBCB, PDE11A, MAMDC2, SYNC, NDUFB9, CCNG1, COXFA4, PKM, PIN1, NKD1, FBXL22, SPINT2, SLF2, RPS11, ADCY7, MTSS2, PITX3, HES6, CHGB, ADAM10, WNT10A, MAPKAPK5, NCAM1, TP53I11, CD3D, CHI3L1, CHST1, ERN1, CSH1, ATP5PF, CD163L1, PPP1R3C, AARSD1, ARMCX1, VASP, URB1, EXOSC5, INKA2, PAPLN, RUNX1T1, MID1, DACT1, SERTAD2, CENPV, DHRS7, SBK1, SMS, KDM7A, TMCC2, MDH2, GDF11, FBXO15, TSPAN5, SNTA1, LZTS1, LIMCH1, RPS17, CKB, RPL21, GPC1, SLC12A2, P4HA2, JCHAIN, ACSL1, GRM7, SSTR1, BIRC6, LCMT1, RASGRP3, NDUFV2, SIPA1L2, SH3PXD2A, SNX4, ZNHIT1, TEAD2, TXNDC17, LMOD3, COMMD5, RASAL1, IVD, PRKAR1A, ESYT3, SLC7A7, SF3B5, ABRA, KIF19, HRK, CNIH1, KPNA1, CCP110, ANKRD10, CARD19, YWHAE, TMT1B, NDUFS5, NDUFA7, BEX2, NTMT1, ALDH1A1, ADAMTS5, GRAMD1B, C3orf52, WDR44, WRNIP1, EIF3H, MT1E, PPP2R3A, IRGQ, MAPK13, KLHL23, TESC, HNRNPL, RARA, MYMK, TRO, NSMCE1, TCERG1L, SP140, HAPSTR1, MFSD2A, GNA11, ARHGEF7, RAB40B, CCDC112, LRRC61, MYOG, GOLGA3, YPEL1, METAP2, JPT1, GTF2A2, PWWP2B, PHLDA1, TNNI1, MARCKSL1, C10orf71, MACROH2A2, SLC6A6, EZH2, ZNF385B, FXR1, COX4I1, TRDN, DCAF11, ASB5, RAB9B, PMAIP1, MTURN, ZC3H7A, RUSC2, IP6K3, JADE1, LPGAT1, NAP1L1, MECP2, NIN, PPP1R3E, TRIM28, COPA, PVR, CXADR, ID4, MIDEAS, ABLIM1, RELL1, COL15A1, KLHL25, FAM222A, VPS13A, ELMO1, ZNF704, SNPH, NRXN1, RPS5, RAN, GAL3ST1, MCAM, DNASE1L1, GLRX5, ZPR1, SNRPG, EXOC6, ENAH, TCEAL9, NUTF2, ANK2, RPS23, BLCAP, SMPDL3A, ADAM19, RPH3AL, MLIP, RPN2, UQCRH, NES, BAG5, MT-ND2, GABPB1, FHL1, NPPA, ANAPC7, RPL37, SACS, IFI6, RPS19, HENMT1, CNR1, CHMP3, CRIP2, MAP7D1, WWTR1, TUBA1A, SPARC, ATF7, RPS2, CACNA1S, PGAM2, COL19A1, ISCU, CCDC175, CDH2, POLA2, ATP5MC3, ANXA6, MPC2, NEFM, TTC9, GATAD2B, PRPF18, CCDC107, DOCK9, COL22A1, NHP2, RC3H2, RPRD1A, PGS1, FDFT1, TGIF1, RPLP0, COBL, TSPAN3, SMPX, RALY, MEF2C, ZSWIM6, UBE2E3, TMED2, CYFIP2, FABP3, TLE1, NARF, GPM6B, NACC1, TNNT2, UROS, KIF1A, PARVA, PLXNA4, B3GALNT2, TXNL4A, EAF2, SOX8, FSD1L, CA3, MPC1, PHC2, CERS6, LDB3, AP3M2, TMSB4X, DHRS7C, EI24, OTUD4, ZNF772, SMG7, NICOL1, TMCC3, NDUFA3, CCDC8, MUC6, TMEM169, KIAA0319L, COX6B1, OLFML2A, RANBP9, NONO, TPI1, TRAPPC2, CD81, PPM1L, HIGD2A, FMN1, RPL22L1, SCAMP1, ITPKB, RPL23, MRPL33, USP13, FKBP1B, COA4, RBBP4, VAC14, ENG, MUSK, ZCRB1, CHCHD2, DCT, MTCH2, ITGA4, RPL27A, ARX, COL25A1, SOX12, RNF145, CALU, RASSF4, IMPA2, TMOD1, UCP2, AGPAT1, DLG1, RBM8A, NR2F2, ZNF664, ENAM, SYMPK, CSRNP2, SCT, ARHGEF3, SMC6, ACTA1, DYRK2, TSPAN7, SMDT1, RABGGTB, UBR3, ETV2, RAB5B, SLC40A1, IRF2BPL, RALGPS2, OFD1, SRGAP2, FAM184A, ZNF451, RASL11B, FAM13A, TP53INP1, EEF1D, SLC7A6, RGS2, MRLN, HTATSF1, GTF3A, RMND5A, TMEM52, PBX4, CSTF3, SPRY2, AVIL, WNK3, MT-ND1, PGK1, HACD1, GDI1, C1QBP, MYL4, BUD23, HBA1, CLDN9, MEIS2, SLC2A12, MSRB2, SHROOM3, FUNDC2, RNF217, GNL3L, KRAS, NAPA, HNRNPUL2, NOP16, MBTD1, NEB, PODXL, C20orf96, IQANK1, MT-CO2, FADS1, SLC35B1, CASZ1, TMEM123, KDELR2, TOMM40, DYSF, HMGN2, RBFOX2, PPP5C, TMEM256, ITGA7, ASIC2, PNPLA2, PDXDC1, JSRP1, EEF1E1, MTLN, MRPL28, KRT18, FBLIM1, MYOZ1, AGT, TPM3, ERBB2, SASH1, TMED7, UBE2H, ABLIM3, CCNDBP1, MLLT11, HIGD1A, UQCC2, CFL1, UQCR11, FKBP3, MYH8, MAP4, ANKS1A, PPP2R1A, UBFD1, SLC12A6, ZDHHC1, SLC29A2, MIEN1, DUSP26, NCDN, SLC44A3, SLN, CELF4, TSPAN13, DMWD, SMYD1, TBC1D19, EBF1, DBNDD1, SNF8, TPD52, FAT3, TMED9, CLSTN2, CDH13, EMC10, ITFG1, DMBT1, RPL13A, DVL3, NAT14, MICAL1, YBX3, GOLGA8A, TMEM35A, TBCA, PALM2AKAP2, SKIL, PLEKHA6, HSD17B10, MED16, GRB10, CTNND1, REXO1, ATP2A2, MSI2, MB, RBM26, MAP2K1, CEP350, MYF6, HDAC9, AGPAT5, MYH7B, RBM18, ELOB, JPH1, MYH3, POLR2I, POLR3D, USP53, CYTIP, MAL2, FBLN1, SNX24, GALNS, ATG16L2, ZFPM2, AFAP1L1, ARMCX2, ARFGAP3, CHST11, TP53INP2, BAIAP3, MYH7, LMOD2, RNF11, MAPT, TUBB2A, SNRPF, ARFGEF3, ALDOA, ECE2, UBE2W, SCN3B, MYOT, SGCG, H3-3A, HBG2, OBSCN, FBXO30, CCSER2, MAP1A, ACVR1, MSRB1, ZMYM2, TIMM8B, PATZ1, PCNT, ZNF106, CCDC110, TBC1D1, DEXI, RPS12, ACOT11, NPEPPS, PTMS, TRNAU1AP, KHDRBS1, SUN1, GLOD4, EIF3L, BAG6, LRP5, RPS21, SNAI3, GNG5, FHAD1, SDC2, EIF2S2, TDG, SYN2, SBDS, AKT1, RSL1D1, IFNL1, ATP6V1F, SSX2IP, DUSP4, ATP2A1, ENDOG, GDE1, UBL5, SPG21, BAIAP2L1, MYEF2, UCHL1, SCUBE3, LMBR1, BCL2, IGSF1, RTN3, BRD3, ATP5MC2, CTDNEP1, ATP5MF, USO1, ZBED4, E2F8, BTF3, TGFB1, MEGF10, ABCF1, TOX3, SH2B3, RBP7, TSN, RPL27, CORO1C, EPHB1, MYO18B, KLHDC3, SEZ6L2, ASAH1, GALNT7, RPL12, YWHAG, MEX3A, EIF5A, RIMKLA, DPH5, TLNRD1, ARVCF, NDEL1, DNAJA4, RBP1, KCNIP2, IL20RA, WDFY3, BBC3, KRTCAP2, HOMER1, CSDE1, SORBS1, RPS27L, LRRN1, SLCO3A1, EGLN3, CEACAM16, SART1, DLGAP1, XTBD1, PRMT1, NCBP2AS2, KCNN3, SRPK3, SLC25A3, MCU, CCNY, EPCAM, SCFD2, NR6A1, PLEKHM2, RNMT, MAPK6, ZBTB20, OTUD1, CHRND, IPO7, PRDX6, SPHK2, IGF2, ZNF207, KIAA1671, MTHFD1L, KDM5B, SLIRP, CAPN6, PALMD, TFF3, FAM3C, SELENOK, FKBP4, MID1IP1, CACNA2D1, MYL9, RRN3, RCSD1, RFLNB, TRPT1, NLN, NKIRAS2, EML4, SEL1L3, CECR2, SNU13, TNC, LPCAT4, DYNC1H1, SH3GL1, PCBP4, SLC25A5, FABP7, BCAR1, DIPK2A, FOXO3, INPPL1, NDUFA2, MAVS, KATNBL1, SELENOW, SVIP, ASRGL1, PAIP2, SEC61G, FBLN7, SMARCA4, PRRC2B, MAN2A1, SGCD, PLCE1, GGCX, SNRPN, TCF12, LRRC59, RPN1, MYLK, TNNI2, KLHL24, CADM2, LMO4, SOX14, DDX21, HSPB1, AXIN2, NEIL2, TUBB6, ABR, NEDD4L, CYRIB, PTPRG, FAM149A, SHD, ZDHHC2, ZNF302, MPST, RAB6A, ARIH1, RGS16, RNPS1, TMEM38A, ILF3, EFS, LRFN4, NDUFS1, TRIM55, CCNG2, ELFN1, UBA3, PRRC2A, EEF2, RPL35, COX6A2, TTLL7, PI4KA, SLC29A1, COX7C, NUDT16L1, ELL, TUBB2B, SIRAL2, PPFIA4, TMEM258, RYR2, DNMBP, MYBPH, TPM1, BPNT2, RRS1, RPS4X, ASB8, CD151, CYCS, CXCR4, MISP, KLC1, PAAF1, TMED3, ASB4, ATF4, CACNB1, SEPTIN11, SGTA, TARDBP, RALGAPB, CUEDC2, PRRG3, RPL10A, MYOM2, SLC4A2, RPSA, CRLS1, PC, GNAO1, ERBB3, AHNAK2, RFX3, RIOX2, L3MBTL4, SEPTIN4, MRPL15, CDH15, ARMC8, MT-ND6, TRIM54, SLC17A5, IPO5, NOS1AP, RNF103, EIF4G1, ACVR2B, LEF1, MLLT3, WSB1, IFITM10, YRDC, KMT2C, GNB3, BMI1, KIF1B, PRICKLE1, SMARCC1, BAZ1B, KDM6B, BAG3, PGM1, FITM1, LTK, LGR4, CCT6A, ACYP2, ZNF556, PREP, SPHKAP, GRB2, EEF1A2, NRCAM, DMD, RPS20, RTN2, PPP1R14B, ANKRD44, BTF3L4, LMO7, NEIL1, PLAC8, RNF182, SH3BGR, TMEM47, IRS1, SAE1, TXLNB, SAR1B, BIK, NDUFV3, TIMM17B, DBI, MRPL12, NSD2, RBPJ, DDB1, SRGAP2C, PRKACA, CREG1, DHX15, PRR3, SPATS2, CDK16, ADCY2, MAP6D1, ADGRF5, USP2, P2RX6, MPHOSPH9, PSMD14, CUL7, TNPO1, PTCHD1, SAMD11, TAL2, KCTD17, UGP2, PRKRA, AKAP1, MAP1LC3A, MFSD12, TMEM38B, STAC3, RGS17, NFE2L1, C1orf198, MOB1B, MSRA, CARHSP1, GAPDH, FBXO32, PRKX, PDLIM3, MEF2D, FLNC, CHMP4B, DES, FZD3, AIF1L, HIP1R, TUSC3, SPTBN1, CELF2, CACUL1, CUTA, COX7B, DOK7, RPL5, CCNA1, COX11, TSTD1, USF2, SMTNL2, RPS26, SHISA2, SLC25A26, SMARCD3, HSF1, HM13, RPL6, WASHC1, RNF7, ATP6V0B, CCDC141, SRM, KLHL40, RIMS3, CBFB, KCNMB1, PGP, RCN2, BANF1, COX17, OLFML3, CLN6, TOMM5, ATP1B4, CADM1, SGSM3, ATP5MK, DPP3, ZCCHC3, FGF5, MACROD1, TMED10, TEX14, TESK1, KIF5B, ATG9A, CDC42EP3, EIF4A2, SSBP4, LIN7B, PLAAT3, PDLIM7, MDM4, ICA1, TIMM23, GFPT1, FABP4, A2M, ABCC5, MRPS25, KTN1, NSUN5, LBR, PKIA, KLHL18, MAPK8IP1, VSTM2L, CPEB4, DPCD, TAF11, CCDC90B, ARF5, H2AC25, ZNRF3, TPD52L2, LAMTOR5, ZFAND5, PAFAH1B2, TMEM51, PACSIN2, GRPEL1, UNC45B, TNK2, CDKN1C, SPTBN2, TMED4, SIX1, EIF4E2, HNRNPA0, RBM38, WSCD1, MYL11, SLC24A3, RPL31, CALCOCO1, SRSF8, FHL2, EIF3G, CENPW, STIM2, CLDN15, H2AZ2, C6orf62, ATP5ME, DNAJB5, SRF, SCGB1C1, SEC11A, LIX1L, PTBP2, PCBP2, TMTC4, SSR3, CRYAB, LAD1, GSPT1, ATP6V1G2, ACVR2A, ZEB1, PRAG1, TMCC1, CLCN5, METTL5, TSACC, EMC9, FAM174B, HDIP1, TRMT5, MTSS1, EEF1B2, MRPS16, PCCA, YKT6, CORIN, PCP4, CHN1, SPATA24, LRIG1, POPDC3, NUP58, SLC25A4, RRAD, CSRP2, RBMX, SVIL, TCEAL7, TMEM164, TRIM8, TAGLN3, TIMM10, SGCB, PFDN4, NME1, KLHL21, P4HB, COX6C, CHCHD10, RBM15B, MYOD1, CDKN1A, SATB2, AURKAIP1, GALK1, TRAM2, XIRP1, MADD, COMMD6, MAP3K7CL, RAB3IP, RPS16, GTPBP1, MT-CO1, ARHGEF17, FST, SRL, ZC3H8, ANKRD65, ZEB2, PSME4, ARHGEF37, DNAJB11, MLLT6, CELA3B, SOX4, SCD, CDS2, SPAG6, UQCRC2, NOXO1, RPLP2, SNX18, SCRIB, STRAP, DOK6, RPRML, UGGT1, UBE2Q2, UQCRFS1, STAG3, SPEG, BEX1, CIAO2B, ALPK3, PANK3, CSNK1E, BICDL1, ADGRA3, VOPP1, USP6, UBE3C, TCP1, DGKD, EPB41L3, ZRANB1, COPS9, STT3A, KLK12, CORO6, TMEM134, STIM1, CD3G, MRPL23, MYL5, NDUFS6, PLD3, SLC7A5, ATG7, HBM, ESRRA, TNNC1, USP48, SNRNP27, APOBEC2, VDAC1, NDUFAF5, GPR37, FAM78A, VDAC3, RPS3, TACC2, FAM174A, PSME1, MYL1, RHOA, TPM2, ANAPC15, EXTL3, PRADC1, MRPS7, MYPN, RPL4, CASK, SETD3, MYBPC1, SCO1, ATP5MC1, VWA5B2, NUMBL, CA7, PPP2CB, TNFRSF12A, NCSTN, NECTIN3, HJV, AGAP1, RHOBTB3, GABARAPL2, OCIAD2, RPL35A, DDX1, MICOS13, RPL22, TCEAL3, ODC1, PPHLN1, ERH, JAM2, TMEM178B, EIF5B, KDM1A, TOP2B, TGFB2, ANK1, TULP4, CEP68, FBXO10, NUDT3, DDI2, HDGF, CETN2, DTNA, BMERB1, PRUNE2, TPPP3, GMPR, SERTM2, JAM3, IGDCC4, KCNK3, NDUFA5, ANKRD1, PFKFB3, RBM20, INPP5A, CACNG1, NTM, PDE4DIP, NME2, REPIN1, C8orf33, VCL, COX5A, RAF1, SUN2, TGFB3, RANBP1, CNOT6, ZBTB18, STK26, PACS2, AMPD3, LIMK2, MICU1, NOC2L, NCOA1, HECTD4, CBX5, CRACR2B, YLPM1, RPL10, CFH, SPTB, NDUFA1, CELA2B, NDUFA6, LSP1, UBALD1, USP22, MYL12A, WSB2, AKAP13, GNB1, DCBLD1, AKAP9, PRELID3B, KGD4, PALLD, PPM1G, SEMA6B, ACO2, SLC8A3, RPL15, YIPF6, ROBO1, UQCC6, PRSS56, RNF113A, ERICH5, GSE1, NCBP2, PSMG4, VHL, KISS1R, PAMR1, RPL41, ATP5F1B, BEST3, ARID5A, ATP5F1E, AMOTL2, CALML6, EFHD2, NUAK1, LMCD1, CDC34, IRX3, GBA2, R3HDM4, ITGA9, TNNT3, NREP, LRBA, TSG101, TPP2, PBXIP1, SKIC3, TMEM178A, PARD3, LMNA, YTHDF1, NOTCH1, ARPC5L, PREPL, KIF13A, DDX46, PTGES2, NEURL1, CYC1, ZNF592, CHCHD3, TNNC2, MAPRE1, SPRING1, ENY2, MTHFD2, NR2F6, TNIP1, VASH2, ITGA3, ADIPOR1, STAT1, UBE2E2, RAPSN, CHRNG, POLR2D, CD36, AK1, DMAC1, ST3GAL5, GTF3C6, RPL38, PCSK7, ESRRG, PPP1R27, SOD3, NRAP, EEF1A1, SCG5, CACNG6, LSM14B, TMEM147, ACOX3, TCAP, PRND, KREMEN1, NDUFAB1, PFKM, SPINT1, TIMM17A, BZW2, CTXN1, DCLK1, MAP4K4, FGFRL1, MRFAP1, SEMA6C, ADPRHL1, WIPI1, PFDN2, PPP1R12B, MYCL, PRDX2, AUTS2, ITGB1BP2, DNAJC5B, HCN1, SET, FRMPD1, COX6A1, RNF186, MAPK15, GPI, GRK2, GXYLT2, CRMP1, MRPL50, HYPK, WDR70, MYL2, NT5DC2, TSPYL4, HSPG2, MAMSTR, MGLL, KLC2, RYR1, PDAP1, ACTC1, LUC7L3, COL21A1, AGL, TNIK, TSPAN2, EHD4, KDM4C, DLK1, C2CD3, STRN3, GATM, SARDH, ERGIC1, ZFAND6, PDLIM4, MSL1, STMN1, TECPR1, RPL39, PDLIM5, RERE, TRIM72, ABHD17B, HINT1, BCL7A, QKI, CCT3, SPPL2B, H4C3, PANK1, MIF, TNNT1, UNC5A, TMEM33, RUNX1, JARID2, SYNPO2L, DYNC1I2, SYT8, PARP9, TOP1, GNPTAB, RAB31, COX8A, ST6GAL2, CAP2, DDHD1, RPS18, RXRG, HSPE1, PARD3B, GIGYF2, ATP5PB, VKORC1L1, ATP6V1G1, CRAMP1, NDUFB2, MYO16, RBFA, SRPK2, PGA5, RCN1, USH1C, PPP3CA, KCNH2, MKRN1, LDLRAD3, FATE1, HPRT1, GJD4, MAGED1, TEAD1, RPRM, PET100, TIMM44, RPS6, CD109, F13A1, TRA2B, NIPSNAP3A, MMAB, HNRNPUL1, PTPRC, INPP4B, CS, CD63, C14orf132, RTN4, CDC42EP2, RAB3B, STARD7, NDUFB7, FIS1, ARMCX4, PLPPR1, TOMM22, VAMP5, CSHL1, MTHFD2L, CAPNS1, MYLK2, SNAPC3, HS6ST1, TRIM73, CTDSP2, EPN1, TSPAN33, CCDC85B, STARD13, FYN, HIPK2, HYOU1, PGD, ARHGEF2, CDYL, GPC2, PLEKHO1, PDK1, FPGS, MIMS2, CREB3L2, XPO4, NDUFC2, SYT17, LMBRD2, NOL3, RPS28, HS6ST2, MZT1, CMSS1, NNAT, FBRSL1, CD82, CSRP3, TCAF1, PTDSS2, EPB41L4B, CAMK2B, BCL2L1, AP3B1, KIF24, ART3, RPL36A, ROMO1, ACTN2, RASSF3, MED13L, ENDOD1, PDCL3, RGMB, AMPD1, HIP1, MYOM3, ESPL1, EIF4G2, RRM2B, SCAND1, LOXL2, FAM168B, ANKRD37, MYH2, TMTC1, FGF13, NAP1L4, PDCD5, PURB, HMBOX1, RRAS2, CKMT2, SLC7A1, SYT6, RPL29, DNAJB9, POLD2, TMEM245, RBFOX1, DSTN, UTP11, ESYT2, PABPC4, MYLK3, MAGED2, HOPX, PRR15L, ENO3, HABP2, NMRK2, MYOZ2, CHIC2, HSPB2, PCBP1, IFI27, PRELID1, ATP1A2, KLHL41, CAMK2D, GLG1, SDF2L1, KCNH3, ARHGAP36, ARLN, FNDC5, NENF, LTAP1, WDR5, PLS3, FGGY, KIAA1958, TRAK1, IMMP1L, MYL6B, TEAD4, AHDC1, RAMP1, ABCC9, TSPAN14, SCGB1C2, TOMM20, AFF4, ZMAT2, CNOT7, RPAIN, LSM7, GPD1, MORF4L2, CBFA2T2, GYS1, FXYD6, SRP19, BRD7, VEZT, FLII, MRAP2, HRC, ZNF275, STK39, DCAF7, BCR, RPL7L1, BAZ2A, NDUFB1, B4GALT3, DESI2, STMP1, MAF1, CNN3, UQCR10, B4GALT5, RPL24, IER3IP1, DBN1, DBH, ARHGEF6, ZACN, GID8, ILKAP, CRACDL, ST6GALNAC4, SLC25A29, EIF3A, NELL1, DAG1, ALKBH5, LRRC39, HRAS, TBX15, ZNF264, MTREX, TCF4, EMC6, CLDN3, MVK, CARNS1, NDUFB11, GOLGA8B, NLRP1, SLC25A34, SLC1A4, KPNA4, GYG1, YAF2, SELENOS, SRP9, TLCD4, UQCRQ, PIP4K2A, ADK, DCX, TCEA3, CAVIN4, ZNF738, RPS13, SHISA9, BLOC1S1, ZNF467, MAD2L2, TTC13, IDH2, NPNT, CLASP1, ANXA11, TARS3, IL17B, NBEA, RP9, NDUFS8, RPL37A, PLXND1, SNTB1, SIX4, OGDH, RPL18A, SMOC1, OAZ2, TRIT1, RRAGD, CFL2, SH3GLB1, TRIM13, DTD1, OSTC, DEPTOR, MRPS21, SNAP91, MAP1B, HPCAL1, PHAF1, GNAS, SYBU, CDKN2B, PLA2G15, CDK5R1, PTGES3L, TMSB10, EML6, IGF2R, VDAC2, DEF8, DEDD, ID1, CHD4, LSM4, CDK2AP2, PPARGC1B, RBM24, ENO1, SSR4, STK38L, MRAS, MARCHF6, FILIP1, JPH2, PITX2, SP5, CTBP1, EIF3J, STK25, COMMD10, HHATL, AGO1, SEC24C, PABPN1, TRIM63, NAV1, IGF1R, SCN9A, RAB11A, PROX1, CCT2, MARCHF9, WNT6, PFKFB2, TTN, UQCC5, PADI2, GTF2IRD1, AKIRIN2, UBE2G2, RPS29, MEF2A, AKT2, PRNP, HSPB7, C5orf24, FYCO1, REEP1, UQCRHL, COX7A2, A4GALT, NEXN, ZNF589, LARP1B, DRP2, GJA5, TRRAP, ABAT, C2orf68, ZNG1A, ANKRD36C, ADSL, CASQ2, CBX3, WFDC3, COL4A4, TMTC2, ZNF488, GRSF1, PPP1R9A, TMEM108, FEM1A, SMCO4, OLFML2B, BIN1, SPCS3, PPP3CB, PARM1, C19orf47, NDUFAF4, CELF1, PSD3, ISOC2, POLR2J3, VPS8, AGO2, YPEL3, CHRNB1, MYLK4, TRIO, PDCD11, HSPB3, UBXN6, MT-CO3, MOAP1, SERF2, NAA10, SLC25A6, OLA1, MACF1, KLHL31, CAV3, SEC11C, PARP12, PDZRN3, H1-0, CHPF, PAICS, POPDC1, ISG15, NDUFB3, YBX1, SIRT2, NECAB3, FZD9, MYBPC2, CYB5R1, AKAP6, PTP4A2, ARHGAP35, SGCA, BSPRY, HBA2, GAMT, CSDC2, NCALD, DGCR8, GJD2, HS2ST1, FMNL1, SLC9A7, SOHLH2, NRIP3, SCARB2, XIRP2, DDX24, PEBP1, KLHL30, MYOM1, COX5B, SORT1, TP53BP1, ATP2B1, CGGBP1, CD24

Column: 41467_2021_21346_MOESM6_ESM.xlsx-Myelin-Unnamed_0
Caption: further define heterogeneity within the epithelial compartment, the three epithelial superclusters (Fig. 1d, Epithelium-1, -**2**)  Supplementary Data 2
Genes (1883): PPP1R1B, ARSG, LAMP1, SEMA3G, MTDH, CYP7B1, RPS6KA5, PTPN7, TYRO3, KAT8, PRCP, OSBPL9, TPST1, GPM6A, AKAP13, SLC25A16, TTR, MOSMO, TTC9C, REEP3, OSBPL1A, CREB3L2, RSRC1, FGL2, ELK3, SHROOM1, GNAI1, ACACB, PPP3CB, TUG1, CHFR, DHRS3, AGAP9, NR2F1, RNF13, SFRP1, TJP1, ABHD17A, PCBP4, MID1IP1, BCAT2, LAMB2, PTEN, TMEM147, INKA2, VAMP2, SBSPON, SEC62, CEP97, MSMO1, GRIP2, KCNA2, IL33, PPM1F, MYEF2, SLC44A1, ZMYND8, NRXN1, C1orf216, EZH1, PRIMA1, MAP3K4, FADS3, FAM124B, SEMA3D, LCP2, MGLL, NKAIN3, WASHC1, SQLE, EXOSC10, TEX261, EID1, SLC7A2, MT3, C16orf82, ZNF8, SLC46A3, OXR1, TNS2, CTSD, HECTD2, PFKL, SH3GL3, FOXD3, PRNP, GRB14, PPIP5K2, ANKRD50, RENBP, GATB, COPG1, GALNT1, DELE1, BCAN, VPS13D, FOXO1, MTURN, MT1X, FBXO38, RDH11, ARPC1A, SLC22A17, ZNF22, SUMF2, IL11RA, CIBAR1, NICOL1, MME, RNF24, PIEZO2, ANKRD13D, CREB5, NOL4L, COL5A2, MPZ, TSPAN7, HSPB6, ARHGAP19, ART3, COQ8B, ELN, NSDHL, CLCN3, DMXL1, CALCOCO2, NACC2, PTPRA, INF2, LDHD, ARHGAP10, GNAI2, GLRX2, SORBS1, CRBN, APBB1IP, APLP1, GALNT2, CDH7, RNF125, ZNF652, LSAMP, DOK6, CCNDBP1, FIBIN, CCDC124, DDX17, ZKSCAN1, BIRC7, INTS4, TXNIP, LYRM9, CDK6, MSN, C12orf60, TMSB10, EFCAB14, TRAM1, MT-ND3, ZNF431, TBCB, TTLL3, SRGAP2B, ZFAND5, HSPG2, PRPF39, EGFL8, ARHGAP24, PLEKHB2, HPDL, FAM181B, TMT1A, MBP, GJB1, SLC35B2, DNAJC1, FA2H, SEMA4C, RPGR, CTSZ, TSPO, AHR, RP2, GIT1, MARCHF1, ZMAT1, HGSNAT, STX7, FST, DNAJB2, ILK, BZW2, VPS36, COL1A2, SEC31B, PMP22, GLIS3, DDX5, MT1M, ARFIP1, FADS1, TMEM258, GABRA2, ATP1B2, FGFBP3, ROM1, SOS2, ZBTB16, TMEM132A, CKLF, PTP4A1, KCNG1, FTL, ITPKB, PTTG1IP, SCYL1, CDK2AP2, CTNNAL1, ARL2BP, ITGA6, PSAP, MAG, ASPH, GRIK2, CTSF, RHOC, TENT5A, SPRED1, HERC2, PLAAT3, IGF2BP2, ODF2, TNFRSF25, GNRH1, NTN4, GARRE1, OSTM1, COPZ2, GPSM2, SPECC1, NBAS, ADD1, ATM, EPB41L2, SELENOM, ROBO3, METRNL, RDH5, TLN1, HAGHL, SACM1L, LY6D, GSTM3, NDUFAF6, ERBB3, EXTL1, SLFN12, ATL1, SOD3, SELENOT, TTC38, HEPACAM, STARD3, IRS2, ARHGEF10L, PPP1R14A, ARMCX4, NTRK3, CCDC112, LCORL, ERBB2, DPYSL3, WDR7, TTC9, GJC3, SLIT2, EDEM1, PTPRJ, ECE1, ATP8A1, MMD, RHBDF1, ARMH4, CD4, SLC35E3, ITGB8, ZNF12, GUCY1B1, NDUFA10, LRRTM4, GALNT17, CELSR2, ZNF260, GPX3, GRIK3, SELENOP, KANK4, DIP2B, ITM2C, COL4A2, PLEC, CCDC9B, HKDC1, CCSER2, ZBTB7A, BORCS5, TUBGCP2, NCAM2, TMED7, CYP51A1, SLC48A1, F2R, SEMA5A, MXRA8, GPC1, NLGN2, LRRC8C, ZNF3, PDGFRB, KIF1A, SERPINA5, ZNF418, CDC50A, NFASC, PLAC9, FHOD1, TPCN1, PREX1, FAM81A, GPR153, GIMAP7, BMI1, FMNL2, ARPC1B, WDFY2, KCTD12, CPM, RABAC1, COL20A1, CCN1, NACAD, ICAM3, MAMLD1, DOCK10, RARRES2, CPXM2, IER5L, CARNS1, PLXND1, ESRP1, CADM4, STK10, LRRC7, TSPAN14, CALM1, NOTCH4, UTRN, DCUN1D3, ARL10, COL5A1, PANK3, KLF13, PPDPF, PLEKHA4, RSU1, KLF9, HEATR5A, GPX8, ALDH1A3, YTHDF3, IP6K3, POLR2F, CORO7, ADPRHL1, GAS2L3, SOX12, RAB31, FN3K, TTLL7, LENG8, RNF103, SNX25, TMEM50A, ABCD3, ZNF708, S1PR3, SPAG9, DAG1, LRRK2, LMTK1, GLMP, SLITRK5, ID4, NREP, CCNL2, WBP4, PYGL, SOX13, DCTN5, VKORC1, ARL8A, ZBTB4, PXDC1, TAL1, RHEB, SERPINB6, SREBF2, CCRL2, SNX7, CELF2, AIF1L, STK32A, CAMK2N1, SRPRB, HOXB2, ABCA2, AMOTL2, RERE, CAT, BICC1, ZNF713, BSG, HIP1, ATXN2, A2M, IGFBP4, KCNMB4, CFL1, TMEM62, RAB7A, FSTL1, FHL1, FDFT1, RHOJ, CIAO2B, SORCS1, CTSA, SH3BP2, PHLDB1, CDH19, ADARB2, GSN, TK2, TMBIM6, IAH1, PCDH10, DENND5A, TNFSF12, CHST9, CFAP20, FERMT2, RANBP10, CACNA1D, CCDC12, PLEKHG3, NDRG1, ABTB2, RGS11, OCEL1, ARHGAP15, JHY, FSTL3, SLC30A4, ASRGL1, NPC2, SYDE1, PTPN21, ABCB4, MMP17, THAP8, PELI2, IZUMO4, CYBA, NCAM1, YIF1A, PTBP2, FASN, NXPE3, CDYL, OTUD7B, KIRREL3, LAMP5, SLC25A17, PPP2R2B, PHACTR4, CERS4, ITGA7, FKBP9, ACSL1, PLPP1, ALDH1A1, CTDSPL, RTN4, ST3GAL6, RALGPS2, MAN2A2, TMEM107, CD52, TNS3, BCAS1, TOB2, SPTAN1, ENHO, TMEM215, LGI4, EMCN, SIGMAR1, SLC35F1, NCOA3, MED14, SNX13, GCAT, PHC2, ALS2, CAVIN3, AZGP1, IL1RAPL1, ADAMTS9, TARBP1, TENT2, SCARF2, TMEM98, SUN2, RECK, DIPK1B, RUSC2, SPCS2, HELZ, CD14, CMTM6, TZMP1, FKBP2, SLFN5, UNC13B, NGFR, MLIP, POLK, TMEM178A, ARHGAP35, GIMAP8, RASA4, CD44, CLEC14A, PTPRS, TSC22D3, PURB, FOS, PTPDC1, RELN, SDC3, MOXD1, NIBAN1, PIAS4, TUBA1A, IFNAR2, ATP6V0E2, CTNNA1, SLC44A2, AFF1, NAV3, STMN1, RBM43, ATF7IP, RNPEPL1, MECP2, SOSTDC1, TPRA1, TSPAN15, CIPC, YPEL1, TERF1, DDR2, ADGRL3, PLCG2, TTLL4, SYNE2, GALM, PLXDC2, B4GALNT4, CADM1, ACAT1, B3GALT2, TTC21B, UBE2A, DAAM2, ROBO4, CD109, GLUD1, CD81, ROPN1B, RASSF1, CD151, NRN1, TMSB4X, KLC1, PRX, EXOC1, MBOAT2, SPRY2, LRCH3, CLN8, SLC41A1, MAL, SIRAL2, SNRPB2, SLC5A3, ATP1A2, SLC12A2, ENTPD1, CYP27C1, GAS7, COL18A1, CADM3, SH3D19, SHISA9, MT1E, C11orf24, C5orf24, CCL14, KYAT3, COL4A1, SBDS, DGCR2, CYTL1, YEATS2, SFRP5, WFIKKN1, ACAT2, TTYH1, GRHPR, VWF, PCSK2, TIMM44, BACE1, PNMT, SAMD4B, SRCIN1, CLCC1, OBSL1, CSMD3, DENND6A, NPIPA5, TMCO1, DOCK5, POLR2J2, SRI, CLDN19, PPP1R9A, ABCA9, ST3GAL5, FEZ2, SH3BGR, EMP2, IGSF8, ZHX3, EIF3J, TBKBP1, LDB2, SATB1, RASGEF1C, TBC1D16, STK11IP, STARD13, FAR1, CLIC4, ZFPM1, BCAP29, ALDH16A1, SMTN, THSD1, COL14A1, SEC24A, CKB, SPTLC3, SORBS3, CD99L2, HOXB4, TNFAIP6, TYR, SERPING1, IL17B, COQ5, SOX8, FKBP7, SLC35A1, RASL12, PPP2R5A, CRABP1, SPCS3, RTKN, LST1, CLMN, DYNLL1, TXNDC15, NEURL1B, EHBP1, LMCD1, DDAH1, CYP19A1, FNIP2, DCXR, GMFG, LRRC8A, ITGA4, FBLN2, LOXL3, POU3F1, SELENOW, DEPDC1B, MYO9A, FMNL3, INPP5F, UBTD1, PEA15, MICA, GRAP2, H2BC21, ZNF83, FAM3C, TAOK2, ABI3BP, TUBA1B, ZEB2, ASCC1, DLC1, PDE4DIP, ANK3, MFGE8, GPATCH2, RRBP1, ACKR3, NOVA1, TNRC6B, ANK2, IRAG2, KCNK5, FIGN, AP1S2, FXYD5, ZNF516, MT-ND2, WIPF1, TMEM43, SGCD, RXRG, PPM1M, ARPC5, COL5A3, AURKB, SYT11, AOC3, COMMD2, MICALL2, GMEB1, GTPBP6, SCN7A, TET1, GLYCTK, C1GALT1C1, BMPR2, SLC5A7, ABHD15, LRP1, SLC43A2, LMBRD1, DIXDC1, NUCB2, PNPT1, C1orf122, YBX1, TARS3, LIMCH1, DISC1, CNP, CYTH3, SCHIP1, FBXO45, PTPRC, TLN2, WSB1, PCDHB16, CLDN11, ATP6AP1, CCK, MSRB3, TCIM, GFRA3, ACOT8, PURA, CD36, CAVIN1, EMP3, FRMD8, BLOC1S1, AHCYL1, TMC6, APH1B, OLFM1, ITGA5, FBXO11, FBXL3, UBXN8, CCN5, SEMA3C, PPM1K, ANTKMT, MINDY2, AFAP1L2, PODN, ALDH6A1, PRSS35, SMCO3, CERS2, TFPI, NID2, CLDND1, SPARCL1, PRICKLE1, NUCB1, SH3TC2, GK5, QTMAN, CD3G, TALDO1, RFTN1, SORT1, SCRN1, IDI1, KLHL28, SH3KBP1, SRGAP2C, RBMS2, TSPAN5, USP14, SAP30, ITCH, WNT6, GPR17, CYB5R2, RAMP2, LHPP, KLK6, ANXA5, CRYAB, KLF6, ATL3, PRELP, NIBAN2, MAPK8IP1, CNPY2, SKAP2, ORAI1, CTXND1, JRK, AGPAT1, TSC22D4, FRMD5, PHLDA3, ANTXR2, SOX10, PKD1, METRN, ALDOC, FNDC3B, RNF14, GRIA3, DPP7, SAV1, BCAR1, ARHGAP23, GNG2, KCNK12, SEC14L1, ZNF775, NES, DNM3, FGFBP2, PPP2R3B, AKAP19, TRAF1, KATNAL1, LRRCC1, SCG5, ITPR1, CHPT1, TSPAN18, MAP4, PPARA, GDF11, ASAH1, TBC1D9B, LATS2, SLC24A4, MIGA1, SLC3A2, LPXN, ARHGEF26, TSHZ3, TMEM9B, SCN3A, ABCA8, MGAT3, KCTD11, CHP2, CNOT8, CTNNA3, PRKCA, SNX24, RAB1B, PGRMC1, RHOBTB3, SRGAP2, SNTA1, SPHK1, TSPAN8, TMED4, SOX5, MLANA, TMEM273, USP53, H1-0, NEK3, MOCS2, USP16, AQP1, CNOT6, B3GAT1, PTPN18, SERINC5, SPTBN1, KIAA1755, GUSB, LAMB1, HBEGF, SLC39A14, XKR4, OLFML2A, ADIPOR2, PTPRE, BAMBI, SEMA3B, PAXBP1, CD226, ATAD1, C1orf21, ANXA2, S100B, GATM, EGR2, FMN2, OPN3, RFLNA, RTL8B, CD3E, DDAH2, QSOX1, GDI1, CUEDC2, H2AZ2, SCCPDH, PCYT2, CHD4, SYDE2, MPC1, ABCA1, ADD3, ARSL, TRNP1, HOXB7, TMEM71, EEIG1, PDZD4, CXCL16, MVD, PIGF, RNFT1, AIF1, LIMS2, MPG, RHOQ, SLC16A8, RGMB, GATAD1, DMD, FGF13, MATN2, MAP3K11, USP40, MTR, RAB33A, IGF2BP1, DIP2C, NDST1, MRPL38, ZNF800, PCMT1, TAX1BP3, CD34, ZSWIM6, LPP, TMBIM1, SPATA22, SEC14L5, SYNGR1, JAKMIP2, BPGM, CD3D, NRBP2, DPYSL2, HEPH, ATG9A, HYAL2, FGF1, ERV3-1, FAM20C, MARCKS, TMEM140, PDP2, TM9SF3, PDLIM4, DMWD, PC, MAB21L1, RNF10, MAPK1, ARRDC4, ARHGEF6, BRD7, STON1, DDX3X, CIT, PTGDS, APCDD1, CBFB, CBX2, NPDC1, ANKRD28, SLC25A48, OGFRL1, ENGASE, PLEKHB1, ERGIC1, ST3GAL4, RAB9A, SFXN3, FNTA, PROS1, TMOD2, ADIRF, NT5DC2, KCNS3, ZBTB20, PTMS, ALDH3B1, SMIM29, SGCB, ASAP2, COL9A2, TIMP2, ALG5, QKI, IDH1, RARA, SGTB, JAM2, SFXN5, RHOA, DDX51, CDH6, ITPK1, PLP1, ITPR3, GALR1, COL3A1, ANGPTL7, PAQR6, GLIPR2, P2RX7, SSR4, CLCN2, MGAT1, HAND2, GPAA1, MAPRE1, CRIP2, TP53INP2, NTM, MPRIP, NRP2, SLC39A11, TRIB2, MIIP, SPRED3, NCBP3, CUBN, LRRC75B, RAP1GAP, PDZD2, KHK, HPS4, CCDC184, HYCC1, SASH1, TNRC6C, RCAN3, GDF10, ADAM23, AMFR, ADAP1, SEPTIN7, VAT1L, SPON2, IQGAP1, DNAJB12, SAMHD1, SLC16A4, RIT1, PUS3, PAN3, CYP2J2, SNAPC3, GLDN, NLRP1, ELMOD2, CIC, SASH3, MMP15, FADS2, CDKN1C, CLU, VPS54, SPTSSA, LRIG2, DYNC1LI2, PRXL2C, ZBTB38, YIF1B, INSC, PRPSAP1, MMP14, TECPR1, NLGN4X, ABCA6, GOSR2, ADAMTS8, CRNKL1, FXYD1, DUSP15, SIK3, CLIP3, C19orf12, RARB, NCALD, COL21A1, ARHGDIB, MAP1B, PAQR8, FKBP5, EIF1B, EMC7, SEC11A, BICD1, GAB2, PGM1, ZNF503, NR4A2, SRM, GNB4, NKAIN2, GULP1, GAL3ST1, SPP1, KAT2B, SREBF1, GOLM2, BIN1, ZNF644, ECM1, SECISBP2L, PITPNA, DHX38, ITGB1BP1, HPS5, ANKRD36, ITGA1, COL12A1, FIS1, CD59, ITIH3, SPMIP5, ARHGEF15, CAPRIN2, EPHA7, MYO18A, SHISA4, IGFBP7, MZB1, CARS1, LRFN4, EOLA2, VIM, PPP1R1C, NRXN3, MAP4K5, WWP1, FAM114A1, ZC3H12C, ITM2A, NCMAP, RHAG, KLHL42, VCAN, ATP1B3, WDR36, PIP4P1, TACC1, MYL9, COL9A3, ANKDD1A, MIA, RAP1GAP2, CCDC92, PTPRZ1, MAP1LC3A, TGFBR2, MAP4K4, RGCC, LPL, TUBB2B, TMEM176A, WDR86, CADM2, EPHA5, LITAF, RGL3, TEP1, ACSS2, SARAF, KCNJ13, AKR1C1, TMEM50B, NICN1, RBP7, SLC30A1, TMEM97, ITGB4, GPSM1, LTBP4, HMGCS1, PCDH1, KIAA0408, ADAMTS16, SAT2, TTL, L1TD1, SHOC2, WBP11, SON, CDK13, RFTN2, HACE1, MYOT, TIPE1, RCAN1, BACH2, ADCY6, AK5, LRMDA, BMP8B, OSTF1, MAGI2, FAM8A1, DHH, ANKRD44, RABL6, FYN, COL28A1, USP44, TOM1L2, RASGEF1B, PUF60, COL8A1, ARHGAP39, P4HB, TIMP4, ARHGEF11, CCDC107, UTP11, VCL, TAOK3, RAP2A, GAB1, TMEM87A, ANKRD13A, NKAIN4, C3orf70, MT2A, SH3GLB2, SNCA, ITGB1, PPP1R16A, COMT, KDR, LGI1, S100A4, DUSP4, CBR1, EHD4, VWA1, ADAM10, DHRS4L2, RCN1, FAM177A1, DTD1, ALYREF, FLRT1, C1orf198, SLC35A5, KCNJ10, SERPINA3, PNPLA2, EVA1B, MARCKSL1, AASDH, MTHFD2L, BBS2, CD9, TMBIM4, SEMA4G, HEXA, ATG13, CTSK, SCRG1, FGD5, GPM6B, JOSD2, GLT8D2, HHEX, NPIPB5, TIPE3, CSRP1, EMC1, PCID2, URB1, EPM2A, TAFA5, KRTCAP2, C1QTNF2, FNTB, DYNC1I2, SIPA1L2, PLLP, SYT10, SMARCD3, ELOVL7, EMP1, FILIP1, LRRC8B, IVD, CDC42SE1, BIRC2, P2RY1, MRPS6, CBL, NLGN3, ROCK2, PARVA, ASPNAT, SERINC1, CTNS, PKD2, FTH1, ZNF706, VPS13C, IQGAP2, TRAPPC6B, DHCR24, GPRASP1, IFNAR1, STARD3NL, TKT, CAP1, PACS2, FAM50A, PARD3B, CNPY4, NR2F2, KIF5B, PDK4, LAMA4, PON2, MMGT1, FEM1C, TBX3, YPEL2, SIRT2, HERC4, UACA, PRSS57, MMAB, S100A10, RNF145, LMNA, APLNR, FGF7, DYNC1H1, HEPN1, FOXN2, SLC66A3, MARVELD1, UBIAD1, RAI14, FRMD3, ETS1, MBNL2, CDC42EP1, JADE1, ANGPTL4, DAD1, FXYD6, NDFIP1, YIPF6, HS3ST2, NAAA, ARHGEF40, BMP2K, CALU, CARD10, BCL2, SLC25A10, TIGAR, CLASP2, DHCR7, B4GAT1, ASTN2, DRP2, PRRG3, CNGA1, RERG, TST, SOX6, ADGRB3, PDGFB, TGFB1I1, MARK3, CSGALNACT1, IGIP, PPIB, ATOSA, RTN3, NKAPD1, LRBA, VAMP5, ARL6IP6, NEGR1, SENP5, CHADL, DOCK9, DKK3, TFAP2A, PLCB1, ECHDC1, PRRG1, JDP2, MAZ, CDH5, ITIH5, MEGF9, GRK3, LYL1, SSH1, CD22, DCLK3, RPS6KA2, SMIM5, MVB12B, EMID1, HMGCR, VAT1, TUBB6, CDH2, EFS, SCN9A, NRIP2, MACIR, CDC25B, RAB8B, DICER1, SERPINB9, MT1F, ARHGEF2, APOA1, GLTP, PLVAP, UGT8, TBC1D10C, CBR3, TIMP3, CHST3, NEK1, NRDE2, NUP43, SOX4, SVIP, MMP2, CAMK2B, NUDT3, S100A6, RNF130, TMEM200B, CREB1, ANG, RAB5A, AASS, TMEM139, SCD, PNMA1, NDUFAF2, NID1, SLITRK6, PLOD3, ANKRD30B, TEX2, MT-ND1, RASSF4, SYBU, SDHB, SYNE3, AP2A2, RETREG1, CDKN2C, PFDN1, LRRC34, CSPG4, PTPN14, SOX3, SYPL1, PDZRN3, RMND5A, MCAM, FHOD3, ACER3, CHD7, CTDSP2, KANK3, SLC15A3, PLCE1, ZC3H10, SHC4, ZNF536, IFITM3, VPS53, KLHL3, MINDY1, DBI, NPTX2, CAB39L, ULK2, AIDA, RAP1GDS1, TEAD1, AOPEP, TBC1D8, HTRA1, SELENOS, NGF, AGPAT2, TMPRSS5, SCN4A, ZFYVE16, RAB40B, PGP, EDNRB, PTAR1, NR4A1, TMEM74B, KIF5C, MGAT4B, CD55, GPAT4, CASKIN2, SBF2, MTFR1, PER1, FEZ1, OSBPL8, ENG, TRPV3, ARHGEF10, PECAM1, MANEA, STAMBP, DOCK11, PPP3R1, GPR137B, TMEM176B, MLYCD, TMEM123, GLG1, ATP9B, FBN1, EPB41L4B, HSPA12A, SLC11A2, OS9, A1BG, NPTN, ASPA, ADAT2, ERO1A, ANGPTL1, DPF3, PLSCR4, MYO9B, HSD17B11, FUT8, YWHAB, MKLN1, DNAJC25, ZBTB1, CHL1, CFAP97, SC5D, PPP2CB, POMGNT1, SLFN11, ELMO1, VSIR, MEF2C, UBALD2, ZNF704, AGK, SGPP1, SLC25A23, KLF15, GRIA2, RAP1A, TRMT13, ELOVL6, L1CAM, PDGFA, ZNF44, ZCCHC24, IFI35, H2AC25, DOCK7, MMP28, MICAL3, TMED10, FSTL5, GASK1B, PLEKHA7, P4HTM, GALK1, ZMIZ1, SIGIRR, TEDC1, MAMDC2, PPP1R3E, HSPB2, WRN, TIE1, AZIN1, PPP3CC, CYP2U1, DNAAF9, TMX1, TYRP1, LAMC1, PIP4P2, NDRG2, MEGF6, SQOR, PHYHIPL, RHOB, ADAM15, PDXDC1, GPR146, PDRG1, DISP1, CNN3, DSTN, TUBB2A, DNAJC3, RNASE1, IL1RAPL2, NAB2, NMT2, ITPRID2, CNBD2, TOX, HOOK3, TAMALIN, ARMCX1, SOX2, ZDHHC20, TLE1, ZNF471, INSIG1, MTM1, VOPP1, CHST2, EVI5, IGSF11, ERGIC2, CHN1, FCGRT, HDAC7, TRABD2B, CYB5A, FZD8, ZNF649, SPATA6, MICU1, PPT1, OGA, THSD7A, LAMA2, ESS2, RAB6A, FER, CPNE2, FAM178B, SEC22C, IL16, DYNLRB1, ENDOD1, ENPP2, IFITM2, GPIHBP1, ZNF528, PRDM16, EBLN2, CANX, TUBG2, PPT2, UBR2, ERF, FGF9, POU3F2, TMEM245, AHNAK, GINM1, XPO6, CGGBP1, VPS9D1, FABP4, ST6GALNAC2, HSD17B7, SEPTIN11, CCPG1, CRYZL1, H2AJ, DLGAP4, TXNRD2, THRA, KRAS, RBM6, ADGRE5, SYTL4, GPR37L1, TMEM132B, NMT1, COL15A1, OAF, TLNRD1, GFRA2, CLDN5, PRKAB2, CLIP4, CD1E, CPLX1, ZFAND3, CTTNBP2NL, TMEM120A, CNTF, GFM1, DEPDC7, PLEKHO1, PEBP1, GAS2L1, HOXD8, PIP4K2A, SLC61A1, LGALS1, ARHGAP12, SRPX, KLF8, JUND, HPR, AK1, ARHGEF16, BCKDHB, TENM3, TSPAN11, C1QL1, CA14, TMEM100, USP15, STEAP1B, FAM234A, LRRC58, AEBP1, COBLL1, PCDH9, ANO10, SYNM, SPARC, RAP2B, SFT2D1, RASAL2, PRMT2, NIPAL1, COBL, ANO3, ORMDL1, SLC6A6, PADI2, CD99, EIF1, PMEPA1, ARRB1, VGLL3, IFNGR2, KCTD9, TFEB, TRPM3, CPQ, RDX, ADAM33, CALM2, KIDINS220, FAXDC2, RRAS, UBE2D1, ELOVL1, MEIS3, FDPS, CD96, ATP6V1C1, KCND3, CAMK1, FBLN5, CMTM5, TMEM47, GLUL, EEA1, PDLIM2, PRKCD, NARS1, UBXN2A, SKIC3, CDC42EP5, BPNT2, GPR155, PXDN, LPAR1, JKAMP, SYP, MAN2B2, FLYWCH2, SLC23A2, KIAA2013, S100A1, SLC35E2B, MAP3K3, COTL1, CMTM3, GTF2H2, WWTR1, RBMS1, MYDGF, PMP2, PDP1, APOD, BACE2, ADO, RTL8C, PLAT, PCSK5, MXD4, MAPRE2, FGF2
